Source: Rummagene, which extracts columns of genes from supplementary tables. Genes are given as human symbols even where the study used another organism, and not in the table's order.

Genes (10): DKC1, GAR1, TERT, GAPDH, POT1, TERF1, TPP1, NHP2, TINF2, TERF2IP
Column: 41598_2024_Article_81597.nxml-Table_2-Primer_name

Paper: PMC11681036
